Paper: PMC9707256
Source: Rummagene, which extracts columns of genes from supplementary tables. Genes are given as human symbols even where the study used another organism, and not in the table's order.

Column: 12859_2022_5078_MOESM3_ESM.csv--Table_S2_Table_of_the_network_constructed_using_the_partial_correlation_approach
Caption: Additional file 3. Table S2. Table of the network constructed using the partial correlation approach
Genes (1595): AAAS, AARS2, ABCA13, ABCA2, ABCF2, ABHD11, ABHD3, ABI1, ACAD9, ACKR3, ACO1, ACO2, ACR, ACRV1, ACSBG2, ACSL4, ACSS1, ACTR10, ACTR5, ACTR6, ADAM18, ADAM20, ADAM23, ADAM33, ADAP2, ADCK2, ADCYAP1, ADGRB1, ADGRF1, ADGRF4, ADIPOR2, ADM2, AEBP1, AEBP2, AFF4, AGBL1, AGBL3, AGFG1, AGFG2, AGR3, AHCY, AIRIM, AK6, AKR1C1, AKT1, ALDH3B2, ALDOC, ALG10, ALG3, ALLC, ALOX5AP, AMIGO1, AMN1, AMPD2, ANGPTL2, ANGPTL8, ANHX, ANKRD30A, ANKRD35, ANKRD45, ANKRD49, ANKRD53, ANKRD54, ANKRD7, ANKRD9, ANKS3, ANPEP, ANXA7, AP3M2, AP5B1, APAF1, APBB2, APLP1, APOA2, APOBEC3C, APOBEC3F, APOBEC3G, APOBR, APOF, APOL1, APOL5, AQP1, AQP11, AQP4, AQP7, ARAF, ARF3, ARHGAP17, ARHGAP21, ARHGAP29, ARHGEF12, ARHGEF28, ARHGEF5, ARHGEF9, ARID1A, ARID2, ARL14EPL, ARLN, ARMCX2, ARMS2, ASB13, ASB2, ASH1L, ASPA, ASPM, ATAD2B, ATE1, ATG13, ATL1, ATP5MC1, ATP6V0A4, ATP6V1A, ATP6V1D, ATP6V1E1, ATP6V1F, ATP6V1G1, ATP6V1H, ATPAF1, ATPAF2, ATRN, AUP1, AZIN1, AZIN2, B3GALT6, B3GAT3, B3GNT5, B4GALT2, BBS1, BBS12, BCAR1, BCAS4, BCKDHB, BCKDK, BCL11B, BCL2L10, BCL2L14, BCL9L, BCS1L, BEND5, BEST3, BHLHE41, BIRC7, BMP2, BMP7, BNIP1, BOP1, BPI, BPIFA2, BPIFA3, BPIFB1, BPIFB6, BPTF, BRDT, BRF2, BRIP1, BRMS1L, BTG3, C16orf90, C17orf107, C17orf75, C18orf21, C18orf32, C19orf25, C19orf73, C1D, C1GALT1C1, C1QBP, C1QTNF12, C1orf54, C1orf56, C2, C20orf141, C20orf144, C2orf72, C5AR1, C8orf33, C8orf58, CA7, CAB39, CABP5, CABYR, CALM1, CAMSAP1, CAPSL, CARD8, CARF, CARMIL3, CASP8, CASQ2, CAST, CATSPER4, CATSPERE, CATSPERG, CBFA2T3, CBY1, CC2D2B, CCDC107, CCDC112, CCDC144A, CCDC152, CCDC157, CCDC180, CCDC186, CCDC32, CCDC61, CCDC93, CCER2, CCHCR1, CCIN, CCKAR, CCL13, CCL2, CCM2, CCNB1IP1, CCNB2, CCNC, CCND1, CCND2, CCND3, CCNE1, CCNJ, CCNT1, CCNY, CCP110, CCR4, CCR7, CCR8, CCSAP, CD19, CD300LG, CD48, CD79A, CD79B, CDC37, CDC42EP2, CDC45, CDCA7L, CDH1, CDH2, CDH20, CDH3, CDH7, CDK4, CDK5RAP1, CDK5RAP3, CDK9, CDKL3, CDT1, CEACAM19, CELF2, CELF3, CELSR3, CENPC, CENPI, CENPS, CENPX, CEP126, CEP135, CEP350, CEP72, CERS2, CFAP107, CFAP251, CFAP299, CFAP47, CFAP61, CFAP65, CFAP97, CFAP97D1, CHAF1A, CHAT, CHD9, CHEK1, CHERP, CHKB, CHRM1, CHRNB1, CHRND, CHST11, CHST5, CHST6, CHUK, CIART, CIDEC, CKAP4, CLBA1, CLDN12, CLDN2, CLDN8, CLEC12B, CLEC17A, CLPP, CLPX, CLTC, CMA1, CMBL, CMIP, CMPK2, CNBD1, CNIH1, CNOT10, CNOT11, CNOT7, CNPY2, CNPY4, CNR2, CNRIP1, CNTN6, CNTROB, COA4, COA5, COA6, COCH, COL1A1, COL6A6, COLQ, COMMD2, COMMD4, COMMD6, COMMD7, COMMD8, COMMD9, COPS4, COPS6, COQ4, COQ7, CORO1B, CORO7, COX10, COX11, COX15, COX16, COX4I1, COX6B1, COX6C, COX7C, COX8A, COXFA4, CPD, CPM, CPNE1, CPSF4, CPT1C, CPZ, CRISP1, CRLS1, CROT, CRY2, CRYBA1, CRYBB1, CSF2RB, CSH2, CSNK1G3, CSRP2, CST1, CST11, CST8, CST9, CSTA, CSTF2T, CSTF3, CSTL1, CT55, CTAGE9, CTNNA1, CTNS, CTSF, CTSZ, CTU2, CYB5R4, CYC1, CYP2A7, CYP2J2, CYP4F2, CYSLTR1, DAND5, DAP3, DARS2, DAZL, DCAF16, DCC, DCPH1, DCPS, DCTN2, DCTN4, DCTN6, DCTPP1, DDAH2, DDC, DDX10, DDX56, DEFB118, DEFB134, DEFB135, DEFB4B, DENND1A, DEPDC5, DGKH, DHODH, DHX16, DHX30, DHX35, DIAPH1, DIAPH3, DIS3, DKKL1, DLL3, DLST, DMP1, DNAH9, DNAJC11, DNAJC17, DNAJC3, DNLZ, DNM1L, DNMT3B, DOCK10, DOCK2, DOK3, DOT1L, DPAGT1, DPEP3, DPF2, DPH1, DPH7, DPP3, DRAM2, DRC12, DRC3, DRD2, DRD4, DRG1, DRG2, DROSHA, DTD2, DTX1, DTYMK, DUOXA2, DUS2, DUSP6, DUXA, DYM, DYNC1I1, DYNC2H1, DYNLRB1, DYRK1A, E2F3, EARS2, EBF1, ECEL1, ECI2, ECSIT, EFHD2, EFNB2, EGFR, EGR3, EHBP1L1, EHMT2, EIF2AK2, EIF2AK3, EIF4EBP2, EIF5A2, EIPR1, ELMOD3, ELOVL1, EMC2, EME1, EML2, ENDOU, ENKD1, ENY2, EPB41L4A, EPHX3, EPS15L1, ERCC1, ERP44, ESD, ESS2, ETFBKMT, ETV4, ETV5, EVX1, EXOC1, EXOC3, EXOC8, EXOSC3, EXT2, EXTL3, FAAP100, FABP7, FAM110B, FAM117A, FAM135B, FAM153A, FAM167A, FAM177B, FAM185A, FAM227B, FANCD2OS, FAR2, FARS2, FASN, FASTKD2, FBP1, FBXL5, FBXL6, FBXO39, FCER2, FCGR2B, FDPS, FDX1, FDXACB1, FDXR, FERMT3, FEV, FFAR3, FGF17, FGF2, FGF7, FGFR1, FIBP, FIGNL1, FILIP1L, FKBP6, FLCN, FLNC, FLT3LG, FMC1, FMNL3, FNDC3B, FNIP1, FOLH1, FOXA2, FOXK1, FOXQ1, FOXRED1, FOXRED2, FRS2, FRYL, FSD2, FURIN, FUT8, FXYD5, FXYD6, FYB1, FYCO1, FYRD1, G6PC1, GAB1, GAB2, GAL3ST1, GALNT10, GALNT11, GALNT6, GALNT8, GALT, GANC, GARIN1B, GAS2L2, GATAD2A, GATB, GBA2, GCHFR, GDPD3, GFAP, GFI1, GFM1, GFPT1, GGNBP2, GHRH, GID4, GJA8, GJC3, GLIPR2, GLT6D1, GMIP, GML, GMPS, GNB1, GNPDA2, GNRHR, GON4L, GOPC, GORASP2, GOT1, GOT1L1, GP1BA, GPAA1, GPKOW, GPR15, GPS1, GPSM3, GRAMD1C, GRB2, GRIK1, GRIN3B, GRSF1, GSDMA, GSKIP, GSTM5, GSTZ1, GTF2E2, GTF3C1, GTF3C6, GTSE1, GZF1, GZMK, H6PD, HAND2, HAP1, HAPLN1, HARS2, HASPIN, HAUS1, HAUS6, HAUS8, HBP1, HCFC1, HENMT1, HEPH, HEYL, HGFAC, HIPK3, HIRA, HLA-DMB, HMG20A, HMGCR, HMGXB4, HNF1A, HNF1B, HOXD8, HPR, HSD17B10, HSD17B7, HSD3B1, HSPA13, HSPH1, HTR5A, HTRA4, IER5, IFI27L1, IFNA16, IFNA6, IFNAR2, IFRD1, IFT70A, IGBP1, IGF1R, IGFL1, IGFL4, IL2RG, IL33, IL33R, IL38, IL6ST, ILK, IMMP2L, INKA2, INO80, INO80D, INSM1, INSM2, INTS2, INTS5, INTU, IPO8, IQCJ, IQSEC2, IRF4, IRF6, IRF9, IRS1, IRS2, ISG15, ISL1, ISLR2, IST1, ISY1, ITGA3, ITGA8, ITGAL, ITGAV, ITGB1, ITGB5, ITLN2, ITSN2, IVL, JADE2, JAK1, JAK2, JAK3, JAM2, KANSL3, KAT14, KAT6A, KATNAL1, KATNB1, KBTBD3, KCNA6, KCNK13, KCNK5, KCNK7, KCNRG, KCTD8, KDF1, KDM4C, KDM4E, KGD4, KHNYN, KIAA0319L, KIAA0586, KIAA1328, KIF26B, KIF2A, KITLG, KLF8, KLHDC3, KLHDC7A, KLHL25, KLHL7, KLK2, KLRB1, KLRF2, KMT2A, KMT2E, KPNA3, KRABD4, KRAS, KRT76, KRTAP1-4, KRTAP10-9, KRTAP13-1, KRTAP19-8, KRTAP20-1, KRTAP25-1, KRTAP27-1, KRTAP4-12, KRTAP4-4, KRTAP5-11, KRTAP5-3, KRTAP8-1, KRTAP9-8, LAD1, LAMTOR1, LAMTOR2, LAMTOR3, LAMTOR4, LANCL2, LASP1, LAT, LBHD1, LCE3A, LCE4A, LCE5A, LCMT1, LCN8, LCNL1, LDB1, LEMD3, LGALS13, LGALS14, LGALS4, LGSN, LHFPL4, LIFR, LIMK1, LIPJ, LIX1L, LPIN1, LRIT1, LRP2BP, LRRC14, LRRC2, LRRC20, LRRC25, LRRC38, LRRC49, LRRC75B, LSM3, LSM6, LSS, LTN1, LYPD3, LYRM1, LYZ, LZIC, LZTR1, MALSU1, MAML1, MAN1A2, MANSC4, MAP3K7, MAP3K9, MAPDA, MAPK1, MAPK7, MAPRE2, MARCKSL1, MARS2, MAT2A, MBD3, MCCD1, MCM10, MCM8, MCU, MDM2, MDP1, MED10, MED13, MED15, MED17, MED18, MED19, MED24, MED25, MED7, MEF2A, MEF2B, MEP1A, MEP1B, MEPCE, METRNL, METTL21A, METTL26, MFAP4, MFSD1, MGAT1, MGRN1, MICU1, MIPEP, MKRN3, MLLT10, MMP27, MMP7, MMP8, MNMIP1, MOB1A, MOB3A, MOB3C, MORC1, MOS, MPLKIP, MPST, MRC2, MRE11, MRM2, MROH2B, MRPL1, MRPL11, MRPL12, MRPL13, MRPL16, MRPL17, MRPL18, MRPL20, MRPL21, MRPL22, MRPL28, MRPL32, MRPL36, MRPL38, MRPL39, MRPL40, MRPL43, MRPL47, MRPL53, MRPL57, MRPL9, MRPS23, MRPS24, MRPS25, MRPS30, MRPS33, MRPS9, MRTFB, MSL1, MSMO1, MT1A, MT1H, MT1M, MTCL3, MTG1, MTG2, MTR, MTRFR, MTURN, MTUS2, MTX1, MVD, MX2, MXD3, MXRA8, MYBBP1A, MYBPC3, MYCN, MYCT1, MYF5, MYH2, MYLK2, MYO19, MYT1, MZF1, N4BP1, NAMPT, NANP, NAPB, NAPG, NARS2, NBAS, NBEA, NCAM2, NCBP3, NCKAP1L, NCOA4, NDST1, NDUFA10, NDUFA11, NDUFA2, NDUFA8, NDUFA9, NDUFAF1, NDUFAF3, NDUFAF4, NDUFAF5, NDUFAF7, NDUFB10, NDUFB11, NDUFB2, NDUFB4, NDUFB6, NDUFB9, NDUFC2, NDUFS1, NDUFS2, NDUFS3, NDUFS5, NDUFS7, NDUFS8, NDUFV1, NDUFV2, NECAB3, NEDD4L, NEDD9, NEK1, NEMF, NFATC2IP, NFIA, NFYC, NIM1K, NIP7, NKAP, NKAPD1, NKAPL, NKX2-4, NKX3-1, NKX3-2, NLE1, NME1, NMUR2, NOP2, NOTCH1, NOTCH2, NPBWR1, NPDC1, NRAS, NRL, NSUN3, NSUN4, NTF3, NUDT15, NUP107, NUP133, NUP155, NUP160, NUP35, NUP37, NUPR2, NYAP1, ODC1, OFD1, OIP5, OIT3, OLR1, OPN4, OR10A5, OR10G4, OR10G9, OR10S1, OR10Z1, OR11H6, OR1A2, OR2AG2, OR2AK2, OR2J3, OR2L2, OR2L3, OR2T1, OR2T3, OR3A1, OR4A47, OR4C12, OR4C6, OR4D5, OR4N5, OR52L1, OR52W1, OR5AK2, OR5AU1, OR5D18, OR5M8, OR7C2, OR8K1, ORC3, ORC4, OSBPL9, OSM, OST4, OSTC, OTOP1, OVGP1, P2RX1, P2RY11, PABIR1, PABPC4, PACS1, PAF1, PAMR1, PAPOLA, PARD3, PARD6B, PARP11, PARP2, PATE2, PATJ, PAWR, PAX5, PAX8, PC, PCBD1, PCDHA5, PCDHA8, PCDHAC1, PCDHB11, PCDHGB1, PCM1, PCMT1, PCNA, PCOLCE, PDCD6, PDE3A, PDGFRA, PDXK, PDZD2, PEBP4, PEDS1, PET117, PFDN1, PFDN6, PFKFB4, PGAP2, PGAP3, PGLYRP1, PGM3, PHC3, PHF5A, PHIP, PHKG1, PIAS1, PIGA, PIGC, PIGK, PIGM, PIGO, PIGP, PIGS, PIGT, PIGU, PIGV, PIGW, PIK3CD, PIK3R5, PIM2, PIPOX, PITPNM2, PKP2, PLA2G12B, PLA2G4C, PLAC9, PLAGL2, PLCXD2, PLCXD3, PLEKHG2, PLEKHH1, PLEKHM1, PLPP5, PMCH, PMEPA1, PMP22, PMPCB, PMVK, PNLIP, PNPLA5, PNPT1, POC1A, POLA1, POLD4, POLG2, POLH, POLM, POLR1G, POLR3A, POLR3F, POLR3K, POM121C, POU2AF1, POU2AF3, PPCDC, PPHLN1, PPM1J, PPP1CA, PPP1CC, PPP1R12A, PPP1R13L, PPP1R42, PPP3CB, PPP4R3A, PPP5C, PPP6C, PRDX5, PRKAA1, PRKAA2, PRKAG1, PRLR, PROZ, PRR23A, PRRT1, PRSS38, PRSS48, PSCA, PSEN1, PSG3, PSG8, PSIP1, PSKH2, PSMA2, PSMA5, PSMB1, PSMB4, PSMD1, PSMD3, PSMD6, PSPH, PTCD1, PTCD3, PTDSS1, PTGER4, PTGES3L, PTK2, PTP4A1, PTPN11, PTPN20, PTPRR, PTPRT, PURB, PVRIG, PYGB, PYGO2, PYROXD2, QRSL1, RAB12, RAB18, RAB1B, RAB30, RAB31, RAB41, RAB5C, RABGGTA, RABGGTB, RAC1, RAC3, RAD51AP1, RAD51B, RAF1, RAI1, RANGRF, RAPGEF1, RARS2, RBAK, RBBP6, RBM38, RBPJL, RBSN, RCAN2, RCE1, RCVRN, RDM1, RECQL5, REXO2, RFXANK, RGSL1, RHBDD3, RHBDL2, RHOA, RHOBTB2, RHOD, RHOJ, RIC8A, RIDA, RIMKLA, RIOK1, RIOX2, RIPOR2, RMC1, RNASE3, RND2, RNF182, RNF44, RNF6, RNFT1, RNGTT, RNPC3, ROCK1, RPAP3, RPL17, RPL19, RPL27A, RPL30, RPL37, RPL37A, RPL4, RPLP0, RPLP2, RPS20, RPS23, RPS6KA1, RPTOR, RRAGA, RRAGC, RRAS2, RRP1, RSPH14, RTL5, RTN4RL2, RXFP3, RYR1, S100PBP, S100Z, SAP25, SAR1A, SARS2, SAXO4, SBF1, SBF2, SBK1, SBSN, SCD, SCFD2, SCGB2B2, SCN10A, SCRG1, SDF2, SDHA, SDHB, SDHD, SDR42E1, SECTM1, SELP, SERHL2, SERPINA10, SERPINB2, SETD4, SF3B6, SFMBT2, SGK1, SGK2, SH2D3A, SHOC2, SIAH1, SIMC1, SINHCAF, SIRT1, SKA1, SKI, SLC10A7, SLC12A4, SLC12A7, SLC12A9, SLC14A1, SLC16A3, SLC16A8, SLC1A2, SLC22A15, SLC22A8, SLC23A1, SLC25A28, SLC2A11, SLC2A12, SLC2A4, SLC33A1, SLC34A2, SLC35A1, SLC35A2, SLC35C1, SLC35F3, SLC35H1, SLC38A4, SLC39A2, SLC39A9, SLC47A2, SLC4A8, SLC52A2, SLC6A15, SLC6A18, SLCO1C1, SLURP2, SLX4, SMAD4, SMARCA4, SMARCB1, SMARCD1, SMC1A, SMCP, SMOC1, SMR3B, SMU1, SMURF2, SNAPC3, SNAPC4, SNRPD3, SNRPE, SNX17, SNX25, SOCS5, SOFU1, SORT1, SOS1, SP110, SP4, SPACDR, SPATS1, SPECC1L, SPHK1, SPINT4, SPN, SPPL3, SPRING1, SPRR4, SPTSSA, SPTY2D1, SQSTM1, SRP72, SRP9, SRPK2, SRPRB, SSBP1, SSBP4, SSR3, ST6GALNAC3, ST8SIA2, STAR, STAT2, STAT3, STK4, STOML2, STX1B, STX4, STXBP5L, SUGCT, SUMO4, SUPT20H, SUPT3H, SUPT7L, SURF2, SVEP1, SYCP1, SYNDIG1, SYNGAP1, SYT10, SYT13, SYT15, SYT17, SYVN1, TACC1, TADA2B, TADA3, TAF5L, TAF6L, TANGO6, TAS2R1, TBC1D19, TBC1D2B, TBC1D7, TBCA, TBCB, TBCC, TBX10, TBX6, TCEAL5, TCF20, TCP11X2, TCTN3, TEC, TECPR1, TEDC2, TELO2, TFAP2B, TFB1M, TFDP1, THBD, THTPA, TIAL1, TIMCC, TIMM8A, TJP1, TLDC2, TM2D3, TM7SF2, TM7SF3, TM9SF2, TMA16, TMBIM6, TMEM109, TMEM131, TMEM134, TMEM143, TMEM147, TMEM161A, TMEM167B, TMEM200B, TMEM215, TMEM220, TMEM221, TMEM235, TMEM248, TMEM253, TMEM39A, TMEM50B, TMEM88, TMEM97, TMIGD1, TMPRSS15, TMPRSS7, TMPRSS9, TMSB15A, TNFRSF10B, TNFRSF13C, TNFRSF19, TNKS, TOR2A, TP53BP2, TP53I11, TPH1, TPP2, TPPP, TPSAB1, TPX2, TRABD2B, TRAF2, TRAF5, TRAPPC1, TRAPPC2L, TRIM11, TRIM33, TRIM49B, TRIM55, TRIP11, TRMU, TRPM2, TSNARE1, TSPYL1, TSSK4, TSSK6, TTBK2, TTLL10, TUBB4B, TVP23B, TWNK, TXK, TYW1, TYW3, UBA1, UBAC1, UBB, UBE2E3, UBE2F, UBE2R2, UCK1, UFSP2, UGDH, UNC119, UPK1A, UPK3A, UQCC2, UQCC5, UQCC6, UQCRB, UQCRC1, UQCRC2, UQCRFS1, USP1, USP27X, USP54, USP8, UTP23, UXT, VASH2, VASP, VCL, VIRMA, VN1R4, VPS16, VPS18, VPS26C, VPS33A, VPS35L, VPS36, VPS39, VPS4B, VPS72, VTCN1, WASF1, WASHC3, WASHC4, WBP1L, WDR20, WDR24, WDR53, WDR7, WDR87, WDR89, WDR93, WFS1, WHR1, WNT3A, WRNIP1, WWP2, XPO5, XYLT1, YARS2, YEATS4, YME1L1, YTHDF2, ZAR1, ZBED8L, ZBTB14, ZBTB18, ZBTB2, ZBTB8B, ZC3H15, ZFAT, ZFYVE27, ZHX3, ZKSCAN2, ZNF10, ZNF132, ZNF160, ZNF169, ZNF212, ZNF23, ZNF232, ZNF282, ZNF326, ZNF385A, ZNF415, ZNF441, ZNF445, ZNF496, ZNF501, ZNF543, ZNF557, ZNF569, ZNF571, ZNF573, ZNF610, ZNF611, ZNF638, ZNF682, ZNF689, ZNF69, ZNF701, ZNF713, ZNF763, ZNF774, ZNF775, ZNF783, ZNF80, ZNF829, ZNF830, ZNG1E, ZNRF4, ZPBP, ZRSR2, ZSCAN22, ZW10, ZZZ3

Column: 12859_2022_5078_MOESM3_ESM.csv--Unnamed_1
Caption: Additional file 3. Table S2. Table of the network constructed using the partial correlation approach
Genes (1560): AADAT, ABCF2, ABHD11, ACSS1, ACTR5, ACTRT3, ADAM20, ADAM23, ADAM30, ADCYAP1, ADIPOR2, ADM2, AGBL1, AGBL3, AGFG1, AKAP12, AKAP19, ALDH18A1, ALDH1L2, ALDH3B2, ALDOC, ALLC, AMOTL2, AMPD2, ANGPTL2, ANKFY1, ANKRD16, ANKRD26, ANKRD30A, ANKRD35, ANKRD42, ANKRD55, ANKRD7, AOX1, AP2A2, AP3M2, APAF1, APOBEC3C, APOBEC3F, APOL1, APTX, ARHGAP12, ARHGAP29, ARHGEF12, ARID2, ARMH3, ART5, ASH2L, ASIC5, ATAD3A, ATE1, ATG13, ATL1, ATP13A5, ATP5F1A, ATP6AP2, ATP6V1F, ATP6V1G1, ATP6V1H, B3GNT5, B4GALT7, BACE1, BBS5, BCAR1, BCHE, BCL2L14, BCL7C, BCS1L, BICD2, BLNK, BLZF1, BPIFB6, BRAF, BRIP1, BSPH1, BTBD6, C14orf119, C19orf25, C1D, C1GALT1C1, C1QTNF8, C20orf141, CABP5, CALCB, CAPRIN2, CARF, CASP6, CAST, CASTOR2, CATSPERG, CATSPERT, CBX3, CCDC107, CCDC174, CCDC178, CCDC184, CCDC88C, CCHCR1, CCKAR, CCM2, CCND3, CCNJ, CCR8, CCSAP, CCT2, CD2, CD33, CD84, CDC42EP2, CDC7, CDH2, CDK4, CDK6, CDK9, CEACAM19, CELSR3, CENPC, CENPI, CENPX, CEP126, CEP135, CEP72, CFAP251, CFAP47, CFAP61, CFAP65, CFAP70, CFAP97D1, CHEK1, CHERP, CHKB, CHPF2, CHRM1, CHRNA2, CHST10, CHST6, CIART, CIMAP1A, CIMIP2A, CKAP4, CLBA1, CLCN6, CLDN22, CLDN24, CLDN8, CLEC12B, CLEC2L, CLEC4E, CLN5, CLPP, CLPX, CMBL, CMPK2, CMTM4, CMTM7, CNOT7, CNPY4, CNRIP1, CNTN6, COA4, COA5, COA7, COL6A6, COMMD2, COMMD7, COMMD8, COMMD9, COPS4, COPS6, CORO7, COX11, COX15, COX6B1, COX7C, COX8A, COXFA4, CPSF4, CREM, CRKL, CROT, CRY2, CRYBB1, CRYGN, CSNK1A1, CSNK1G3, CSRP2, CSTF1, CSTF3, CT55, CTAGE1, CTAGE15, CTAGE9, CTNNA1, CTNND1, CTSZ, CWF19L2, CXCL16, CYC1, CYP46A1, CYSLTR1, DAND5, DAPK2, DAZL, DCD, DCTN4, DCTN5, DCUN1D2, DEFB123, DEFB4B, DGCR8, DHODH, DHRS11, DIAPH3, DIMT1, DIO3, DKKL1, DLL4, DMP1, DNAH9, DNAJC12, DNAJC3, DNASE1L1, DNHD1, DNM1L, DNMT3B, DOC2A, DOCK10, DPAGT1, DPEP3, DPH7, DRD4, DRG1, DRG2, DTX4, DUOXA2, DUSP6, DUXA, DYM, DYNC1I1, DYNC2H1, DYNLL1, DYNLRB1, E2F3, ECEL1, ECI2, EFHD2, EFNB1, EGFR, EGR3, EHBP1L1, EIF1B, EIF2AK3, EIF3L, ELAVL2, ELF5, ELMO3, ELP4, EME2, ENO2, ENPP3, ENY2, EOMES, EPS15L1, ERCC2, ERGIC2, ERGIC3, ERICH6, ERN2, ERP44, ERVV-1, ESAM, ESS2, ETV5, EXD3, EXOC2, EXOC8, EXOSC3, F2, F8, FAAP100, FADD, FAM153A, FAM167A, FAM177B, FAM181A, FAM20B, FAM53C, FANCG, FAR2, FASN, FBXL5, FBXO32, FBXO33, FBXO34, FBXO9, FCER1G, FDPS, FDXR, FERMT2, FERMT3, FGF17, FGF2, FGF7, FILIP1L, FLCN, FLNB, FLT3LG, FMC1, FOSB, FPGT, FPR1, FRMPD1, FRS2, FRYL, FTSJ1, FURIN, FXYD6, FYB1, FYCO1, FYRD1, G3BP2, GAB1, GABRA3, GAL3ST1, GALK1, GALNT11, GALNT6, GALNTL5, GALT, GANC, GAS2L2, GATB, GCSAM, GDPD3, GFI1, GFM1, GFPT1, GGNBP2, GHRH, GINS2, GJA8, GJB2, GJC3, GLIPR2, GLIS2, GLT8D1, GNB1, GNL3L, GNRHR, GON4L, GOT2, GPAA1, GPR162, GPRIN2, GPX1, GRB2, GRIA2, GRIK1, GRSF1, GSDMA, GSKIP, GSS, GSTM5, GSTP1, GTF2E2, GTF3C6, GTSE1, GYPA, H6PD, HAO1, HASPIN, HAUS6, HAUS8, HBP1, HENMT1, HEY1, HIPK3, HLA-DMB, HMG20A, HMGXB4, HNF1A, HNF1B, HOXC12, HPR, HRC, HSD17B10, HSD3B1, HSPA13, HSPA9, HSPG2, HUNK, ICAM2, ICE1, ICMT, IER5, IFI27L1, IFNA6, IFNA7, IFNAR2, IFT70A, IGBP1, IGF1R, IGFL1, IGFL4, IGSF23, IL12RB2, IL15RA, IL31, IL33R, IL6ST, IL9R, ILDR1, ILK, IMMP2L, INKA2, INSM1, INSM2, INTS5, IQCF6, IQCJ, IQSEC2, IREB2, IRF1, IRF4, IRS1, IRS2, ISLR2, ISY1, ITGA3, ITGA8, ITGAV, ITGB1, ITGB3, ITGB5, ITLN2, ITSN2, IVL, JAK1, JAK2, JAK3, JARID2, JOSD1, KANSL3, KAT14, KAT6A, KAT6B, KATNAL1, KATNB1, KBTBD11, KBTBD3, KCNJ8, KCNJ9, KCNK13, KCNK7, KCNRG, KCTD8, KDF1, KGD4, KIAA0319L, KIAA1958, KICS2, KIF26B, KIF2A, KIF2B, KIFC2, KITLG, KLHDC3, KLHL11, KLRD1, KLRG1, KMT2A, KNL1, KRAS, KRT28, KRTAP10-9, KRTAP13-3, KRTAP19-2, KRTAP20-1, KRTAP27-1, KRTAP4-4, KRTAP4-9, KRTAP5-11, KRTAP5-9, KRTAP8-1, KRTAP9-8, LAD1, LAMA3, LAMA4, LAMTOR3, LAMTOR4, LANCL2, LCE3A, LCE5A, LCN8, LCNL1, LDB1, LDLRAP1, LGALS13, LGALS4, LHFPL4, LIAS, LIFR, LIMK1, LIMK2, LINGO2, LIPJ, LIX1L, LMAN1L, LMO2, LPIN1, LRIT1, LRP2BP, LRRC1, LRRC25, LRRC49, LRRC75B, LRRTM4, LSG1, LSM4, LSM6, LYPD3, LYRM9, LYZ, LZIC, MACO1, MAGEB16, MAGED2, MAMDC4, MAP1S, MAP2K1, MAP2K7, MAP3K7CL, MAP3K9, MAP6, MAPK10, MAPRE2, MAT2A, MBD3, MBIP, MCC, MCCD1, MCU, MDM2, MDM4, MDP1, MED10, MED13L, MED18, MED19, MED25, MED26, MED30, MED7, MEF2A, MEF2B, MEP1A, MEPCE, MET, METRNL, METTL14, METTL26, MFAP4, MFSD1, MGRN1, MICU3, MIMS1, MIPEP, MKNK1, MLLT10, MMP27, MMP7, MMP8, MNMIP1, MOB1A, MOB3C, MOGAT3, MORC1, MOXD1, MPG, MPPED2, MPST, MRC1, MRE11, MRM2, MROH7, MRPL1, MRPL13, MRPL15, MRPL16, MRPL17, MRPL20, MRPL21, MRPL22, MRPL23, MRPL28, MRPL32, MRPL33, MRPL36, MRPL38, MRPL39, MRPL40, MRPL43, MRPL46, MRPL47, MRPL53, MRPL54, MRPS18B, MRPS24, MRPS25, MRPS30, MRPS9, MSL1, MSMO1, MSRB2, MT1H, MT1M, MT1X, MT3, MTCL3, MTERF3, MTG1, MTG2, MTOR, MTR, MTRF1L, MTURN, MTUS2, MTX1, MTX2, MVD, MXD3, MYBBP1A, MYBPC3, MYCBPAP, MYL3, MYLK2, MYO15A, MYO19, MYO1F, MYT1, MZF1, N4BP1, NADK2, NAMPT, NANP, NAPB, NAPG, NARS2, NCALD, NCAM2, NCF1, NCKAP1L, NDE1, NDP, NDUFA10, NDUFA11, NDUFA2, NDUFA5, NDUFA8, NDUFAF1, NDUFAF4, NDUFAF5, NDUFB10, NDUFB11, NDUFB2, NDUFB4, NDUFB6, NDUFS1, NDUFS2, NDUFS3, NDUFS5, NDUFS7, NDUFS8, NDUFV1, NDUFV2, NECAB3, NECTIN2, NEDD9, NEK1, NEMF, NEURL2, NFATC2IP, NFKB2, NFRKB, NFYC, NGRN, NIP7, NKAP, NKAPD1, NKAPL, NKX2-4, NKX3-2, NME1, NME8, NMUR2, NOAZFP, NOL6, NOMO2, NOTCH1, NOTCH2, NPBWR1, NPHP4, NR4A1, NRAS, NSDHL, NSMCE4A, NSUN4, NTF3, NUDCD3, NUDT15, NUP107, NUP155, NUP160, NUP37, NXPE2, NYAP1, OBSL1, OC90, OCM, OFD1, OIP5, OIT3, OPN4, OPRPN, OR10A5, OR10G4, OR10G9, OR10H1, OR10S1, OR10Z1, OR11H6, OR1A2, OR1D2, OR1D5, OR1F1, OR2A12, OR2AG2, OR2J3, OR2L3, OR2T1, OR2T35, OR3A1, OR4C12, OR4K17, OR4N5, OR52L1, OR52W1, OR5AC2, OR5AK2, OR5AU1, OR5M8, OR7C2, OR8J1, OR8K1, OR9G4, ORC3, ORC4, ORMDL1, OSBPL1A, OSM, OTOP1, OTUB1, OVGP1, OXCT1, P2RX1, P2RY11, PABPC4, PACS1, PAF1, PAH, PAICS, PAMR1, PAPOLA, PARP2, PATE2, PAWR, PAX8, PC, PCARE, PCBD1, PCDHA8, PCDHAC1, PCDHAC2, PCDHB8, PCDHGA11, PCDHGB1, PCM1, PCNA, PCSK1N, PCYT1A, PDCD10, PDCL, PDE3A, PDGFB, PDK1, PDPK1, PDXK, PDZD2, PEDS1, PENK, PET117, PEX19, PF4, PFDN1, PFKM, PGAP3, PGS1, PHB1, PHC3, PHIP, PHPT1, PIAS1, PICALM, PICK1, PIGG, PIGO, PIGP, PIGS, PIGT, PIGU, PIGV, PIGW, PIK3CD, PIK3R5, PIM2, PINX1, PIPOX, PKP2, PLA2G12B, PLA2G4B, PLAC9, PLAGL2, PLCXD2, PLCXD3, PLEKHG2, PLEKHH1, PLEKHM1, PLPP5, PLS1, PM20D1, PMP22, PMPCB, PMVK, PNISR, PNLIP, PNPT1, POC1A, POGLUT1, POLA1, POLD4, POLG, POLG2, POLR2E, POLR2I, POLR3F, POLR3K, POLRMT, POM121C, PON3, POR, POU2AF1, POU2AF3, POU2F2, PPCDC, PPIE, PPM1J, PPP1CA, PPP1CC, PPP1R13L, PPP1R16A, PPP1R42, PPP2CA, PPP3CB, PPP4R3A, PPP5C, PPP6C, PRDM10, PRDX5, PRELP, PRKAA2, PRKACB, PRKAG1, PRKCZ, PRLR, PRMT6, PROS1, PROZ, PRR15L, PRR23A, PRR3, PRR9, PRRT1, PRSS55, PSAT1, PSCA, PSEN1, PSG3, PSG8, PSIP1, PSKH2, PSMA5, PSMA7, PSMB4, PSMC3, PSMC5, PSMD5, PSMD6, PSMD7, PSPH, PSRC1, PTCD1, PTCD3, PTDSS1, PTGES3L, PTGR1, PTK2, PTPN11, PTPN20, PTPRR, PTPRT, PTRH1, PVR, PYGB, PYGO2, PYROXD2, QRSL1, RAB18, RAB1B, RAB21, RAB2A, RAB30, RAB31, RAB3IP, RAB41, RAB5C, RABGGTB, RABL2B, RAC1, RAC2, RACK1, RAD51AP1, RAF1, RAI1, RALGAPA2, RAN, RANGRF, RAP1A, RAP1B, RAPSN, RARS2, RASD2, RASGEF1B, RASGRP2, RASSF6, RBAK, RBBP6, RBM17, RBM38, RBM8A, RBPJL, RCAN2, RCE1, RCVRN, RDM1, RELB, REXO2, RFWD3, RFXANK, RGL4, RGSL1, RHBDD3, RHBDL2, RHOA, RHOBTB2, RHOD, RHOJ, RIDA, RIMKLA, RIMS3, RIN2, RIOK1, RIOX2, RIPOR2, RMC1, RMDN3, RNASE11, RNASE3, RND2, RNF113A, RNF128, RNF13, RNF145, RNF149, RNF17, RNF215, RNF222, RNF6, ROCK1, RPAIN, RPE65, RPIA, RPL19, RPL27A, RPL28, RPL37, RPL37A, RPL4, RPL5, RPLP0, RPLP2, RPS20, RPS6, RPS6KA1, RPTOR, RPUSD4, RRAS2, RRM2, RSPH10B2, RTN2, RTN3, RTN4RL2, RUNDC3A, RWDD1, RXFP3, S100A2, S100PBP, SAA4, SAP25, SARS2, SASS6, SAXO4, SBF2, SBK1, SBSN, SCAMP4, SCFD1, SCFD2, SCN10A, SCRG1, SCYL1, SDF2, SDHB, SDHD, SDR39U1, SEC31A, SECTM1, SELENBP1, SELP, SERHL2, SERP1, SERPINA10, SERPINA3, SERPINB2, SETD4, SFMBT2, SFTPD, SGK1, SGK2, SGMS1, SGO2, SH2B1, SH3GL1, SHE, SHOC2, SIAH1, SIM2, SIMC1, SIRPG, SIVA1, SKA1, SKI, SKIC2, SLC12A4, SLC12A7, SLC12A9, SLC14A1, SLC15A4, SLC16A3, SLC16A8, SLC17A7, SLC22A14, SLC22A15, SLC22A8, SLC23A1, SLC25A22, SLC25A28, SLC25A47, SLC27A2, SLC2A11, SLC2A12, SLC2A4, SLC30A9, SLC31A1, SLC34A2, SLC35A2, SLC35C1, SLC35E1, SLC35F3, SLC36A4, SLC38A4, SLC39A2, SLC39A9, SLC41A1, SLC47A1, SLC4A8, SLC52A2, SLC5A3, SLC6A15, SLC6A18, SLC6A19, SLC7A4, SLCO1B1, SLCO1C1, SLX4, SMAD4, SMAP2, SMARCB1, SMARCD1, SMC1A, SMCP, SMOC1, SMR3A, SMU1, SMURF2, SNAPC3, SNAPC5, SNRPD3, SNRPF, SNTA1, SNX17, SOCS5, SOD3, SOHLH2, SORL1, SORT1, SOS1, SOX1, SOX7, SP110, SP4, SPAG6, SPAST, SPATA12, SPATA4, SPATS1, SPECC1L, SPEF2, SPINK1, SPINT4, SPN, SPPL3, SPRING1, SPRR1A, SPRR4, SPRY3, SPTSSA, SPTY2D1, SQSTM1, SRM, SRP72, SRP9, SRPK2, SRPRA, SRPRB, SRRT, SSBP1, SSBP4, SSPN, SSR3, ST6GALNAC3, ST8SIA2, STAMBP, STAT2, STAT3, STK32C, STK4, STOML2, STON1, STRA8, STRADA, STX10, STX16, STX1B, STX4, STXBP3, STXBP5L, SUCO, SUGCT, SUMO4, SUPT3H, SUPT7L, SURF2, SUSD6, SVEP1, SYNDIG1, SYNGAP1, SYNRG, SYT10, SYT13, SYT15, SYT17, SYT9, SYVN1, TAAR1, TACC1, TADA2B, TADA3, TAF1D, TAF2, TAF5L, TAF6, TAF6L, TANGO6, TAOK2, TAS2R1, TAS2R38, TBC1D10C, TBC1D19, TBC1D20, TBC1D7, TBCA, TBCC, TBX10, TBX15, TCAIM, TCEAL5, TCF20, TCF3, TCN1, TCP11X2, TCTA, TCTN3, TDRD12, TDRKH, TECPR1, TEDC2, TESPA1, TET2, TEX14, TFAP2B, TFB1M, TFDP1, TFG, TFIP11, TGFBR2, TGIF2, TGS1, THBD, THEMIS, THOC1, THOC7, THSD1, THTPA, TIE1, TIMCC, TIMM22, TIMM50, TIMM8A, TJP1, TLDC2, TLK2, TLR10, TM2D3, TM7SF2, TM7SF3, TM9SF2, TMA16, TMBIM6, TMED4, TMED7, TMEM109, TMEM117, TMEM127, TMEM134, TMEM143, TMEM147, TMEM161A, TMEM167B, TMEM200B, TMEM215, TMEM220, TMEM221, TMEM235, TMEM248, TMEM253, TMEM267, TMEM39A, TMEM41A, TMEM50B, TMEM69, TMEM97, TMIGD1, TMOD3, TMPRSS15, TMPRSS7, TMPRSS9, TMSB15A, TMUB2, TNFRSF10B, TNFRSF13C, TNFRSF19, TNFRSF1B, TNFSF13, TNFSF14, TNFSF15, TNRC6B, TNS3, TNS4, TOR2A, TP53BP2, TP53I11, TP53I3, TPH1, TPI1, TPM1, TPP2, TPPP, TPSAB1, TPX2, TRABD2B, TRAF2, TRAF3, TRAF5, TRAK1, TRANK1, TRAPPC11, TRAPPC13, TRAPPC2L, TRAPPC4, TRIM11, TRIM22, TRIM33, TRIM40, TRIM49B, TRIM55, TRIM59, TRIOBP, TRIP11, TRMT10C, TRMU, TRPM2, TRUB1, TSC1, TSLIG3C, TSNARE1, TSPAN9, TSSK3, TSSK4, TSSK6, TTC36, TTI2, TTLL10, TUBB4B, TULP2, TVP23B, TWNK, TXK, TXNDC5, TYW1, U2SURP, UBA1, UBA2, UBAC1, UBAP1, UBB, UBE2E3, UBE2G2, UBE2J1, UBE2R2, UBE2T, UBE2W, UBE3A, UBIAD1, UCK1, UCN, UCN3, UFD1, UFSP2, UGDH, UGP2, ULBP1, ULK1, UNC119, UNC13B, UPK1A, UPK1B, UPK3A, UQCC2, UQCC3, UQCC5, UQCR10, UQCRB, UQCRC1, UQCRC2, UQCRFS1, USP27X, USP31, USP47, USP54, USP7, USP8, UTP23, UXT, VAMP8, VANGL1, VASH2, VASP, VAV1, VCL, VDAC3, VIRMA, VLDLR, VN1R4, VPS18, VPS26C, VPS29, VPS33A, VPS35L, VPS36, VPS37D, VPS39, VPS4B, VPS8, VSIG4, VTCN1, VWC2, VWC2L, WAC, WASF1, WASHC3, WASHC4, WBP1L, WDR18, WDR20, WDR24, WDR37, WDR48, WDR53, WDR55, WDR5B, WDR62, WDR7, WDR81, WDR86, WDR87, WDR89, WDR93, WEE1, WFDC10A, WFDC2, WFS1, WHR1, WNK1, WNT3A, WNT6, WRAP73, WRNIP1, WSB2, WWP2, XIRP1, XPO5, XRCC3, XYLT1, XYLT2, YARS2, YBEY, YEATS4, YIPF6, YJEFN3, YME1L1, YPEL1, YPEL2, YPEL4, YTHDF2, ZACN, ZAR1, ZBED8L, ZBTB14, ZBTB18, ZBTB2, ZBTB4, ZBTB7C, ZBTB8B, ZC3H13, ZC3H15, ZFAT, ZFP64, ZFP82, ZFPM1, ZFYVE27, ZHX3, ZKSCAN2, ZMIZ1, ZMYND12, ZMYND19, ZNF10, ZNF132, ZNF160, ZNF169, ZNF195, ZNF212, ZNF229, ZNF23, ZNF232, ZNF26, ZNF280D, ZNF304, ZNF326, ZNF385A, ZNF407, ZNF415, ZNF441, ZNF445, ZNF449, ZNF451, ZNF480, ZNF496, ZNF501, ZNF503, ZNF524, ZNF543, ZNF557, ZNF569, ZNF573, ZNF585B, ZNF592, ZNF594, ZNF605, ZNF610, ZNF611, ZNF624, ZNF625, ZNF638, ZNF649, ZNF679, ZNF682, ZNF689, ZNF701, ZNF704, ZNF706, ZNF713, ZNF737, ZNF763, ZNF774, ZNF775, ZNF782, ZNF783, ZNF784, ZNF829, ZNF830, ZNF844, ZNF879, ZNG1F, ZNRF4, ZPBP, ZRSR2, ZSCAN1, ZSCAN22, ZW10, ZZZ3
